Paper: PMC7488710
Source: Rummagene, which extracts columns of genes from supplementary tables. Genes are given as human symbols even where the study used another organism, and not in the table's order.

Column: 12920_2020_Article_791.nxml--Unnamed_3
Caption: A total of 10 associations were significant between the 1**3**  Associations between CpG sites and target organ damage in GENOA African AmericansFDR qSLC7A11–PHGDHTXNIPCPT1ASLC1A5
Genes (7): CPT1A PHGDH SLC1A5 SLC7A11 TSPAN2 TXNIP ZMIZ1

Column: 12920_2020_Article_791.nxml--Gene
Caption: A total of 10 associations were significant between the 1**3**  Associations between CpG sites and target organ damage in GENOA African AmericansFDR qSLC7A11–PHGDHTXNIPCPT1ASLC1A5
Genes (5): CPT1A PHGDH SLC1A5 SLC7A11 TXNIP
